Paper: PMC9357942
Source: Rummagene, which extracts columns of genes from supplementary tables. Genes are given as human symbols even where the study used another organism, and not in the table's order.

Column: fonc-12-809847.nxml--Description
Caption: macrophage, M2 macrophage, Tumor associated macrophage (TAM), and natural killer cell (NK) cells ( **Table 3**)  Correlation analysis between SLC17A9 and immune cell marker gene in GEPIA databaseTumorCorrelationB cellMS4A1CD79ACD8+ T cellCD8BIL2RATfhCXCR5ICOSTh1CCR1CCR5Th2CCR8IL21RTh17CCR6FOXP3TregIL7RPDCD1T-cell exhaustionLAG3CD68M1 macrophageNOS2IRF5M2 macrophageMRC1CCL2TAMCD14CD33MonocyteKIR3DL1CD7Natural killer cellCD55CD1CNeutrophilCD19Dendritic cellCD8A
Genes (29): CCL2, CCR1, CCR5, CCR6, CCR8, CD14, CD19, CD1C, CD33, CD55, CD68, CD7, CD79A, CD8A, CD8B, CXCR5, FOXP3, ICOS, IL21R, IL2RA, IL7R, IRF5, KIR3DL1, LAG3, MRC1, MS4A1, NOS2, PDCD1, STIM1
